Paper: PMC9371492
Source: Rummagene, which extracts columns of genes from supplementary tables. Genes are given as human symbols even where the study used another organism, and not in the table's order.

Column: medi-101-e30035.nxml--Gene_symbol
Caption: the cutoff criteria (|log2 Fold Change| > 2, P < .05), a total of **1**  The top 5 upregulated and downregulated circRNAs ranked by fold changesSNTB2RPL27AATP2A2TMEM241PARP12SEMA4BZNF652RAB2AARL15
Genes (9): PARP12, ARL15, SNTB2, ATP2A2, RAB2A, SLC35D4, ZNF652, RPL27A, SEMA4B
